Paper: PMC8842667
Source: Rummagene, which extracts columns of genes from supplementary tables. Genes are given as human symbols even where the study used another organism, and not in the table's order.

Column: Table_2.xlsx-155-node1; Table_7.xlsx-155-node1; Table_5.xlsx-155-node1
Caption: interaction with YAP is shown in Supplementary Figure S1, and DEGs are listed in **Supplementary Table S2**  Click here for additional data file
Genes (154): ANLN ZFYVE19 ATM HRAS VPS25 GJA1 GLI1 PPP2R1B ABCG2 SUMO1 KLF4 WTIP STK38L PPP2R2A CRIP1 MAPK9 SFN ARRDC3 UBE2D1 RND3 APIP NUBP2 CTNNB1 RB1 SNAI2 ENG YAP1 WWC2 PTCH1 ANKHD1 PTEN ZNF521 CAMTA1 SOX9 WBP1 PML PARD3 TSPAN9 TP53 GPX3 YWHAZ PPP2CA MAPK3 CCN1 PRKD3 EPHA2 NOTCH3 MOB1A DCHS1 TRIP12 VPS4B MEIS1 PPP2R1A PRKD1 SMAD4 CCDC85C PCYT2 SAV1 TP53BP2 CREB1 CCND1 CTNND1 RUNX1 BTRC MEIS2 ASCL2 MOAP1 JAG1 TJP1 TCF7L1 PALS1 PRRG4 YWHAG PPP1CC WBP2 AR SIRT1 RDX PRRG1 YWHAQ BGLAP KRAS NHERF2 CSNK1D BIRC2 NOTCH2 PPP1CB LNX1 G3BP2 PRDX1 TEAD3 TXN CTNNA1 PIN1 DENND1A SYDE1 PROM1 MCAT UBQLN2 AOPEP SMAD5 PPP1CA CCND2 CCNA1 PRIM1 ARHGAP12 TAOK1 YWHAB FGFR1 SCRIB SOCS6 UCHL3 RARG RAB11A AKT1 BCL2L1 SNAI1 SIRAL1 DDX17 SMAD6 UBXN7 AXIN1 CCNB1 MPDZ UBA2 CFAP300 EGR1 VGLL3 UBE2D3 CDK1 FRMD6 IQGAP1 TGFB1 SMAD1 PLCB4 PRRG2 TEAD1 MAPK1 FAT4 MAP3K7 MOB1B RBPMS2 PRKCI GLRX TGFBR1 MOB2 GSK3B YES1 RUNX3 YWHAH FBXW7 CBFB PTPN23 WWTR1

Column: Table_10.xlsx-829-node1; Table_6.xlsx-829-node1; Table_1.xlsx-829-node1; Table_5.xlsx-829-node1
Caption: Click here for additional data file
Genes (813): DECR1 ATR PRRG4 WNT9A SERPINE1 SLMAP ARHGAP28 EZH2 HCCS USP31 SOCS6 NPM1 PSMB4 PDGFRB INPP4B RHOBTB1 MED15 DNMT3B CALD1 SH2D4A HMGB3 AURKA CCDC85C UBE2L6 BCL2L1 AGO3 FOS TMEM250 MMP9 PPP1CC TWSG1 ARRDC2 BTRC KDELR3 LOXL2 HID1 KDM7A PSMD1 SEPTIN1 SGTB DSE ARAF ESRP1 TSPAN6 SNTA1 TSC2 ANKRD17 ARID3A YAP1 GGT1 EPS15 MMUT REV3L ABCB6 STK39 PARD6A JAG2 HSPA12B PIK3C2A RUNX1 FGFR2 USP47 TAOK2 JUN RHOD RBM12B ZNF521 UBE2S NOTCH2 FOXC1 WNT5A SKP1 SH3D19 UBE2J1 EHMT2 BRCA2 NES NFYB DYRK2 ABCG2 SLC7A5 PTGFRN LRRC1 MYO1G ZFYVE19 USP34 LAMB1 GULP1 LNX1 PAK5 GUK1 CUL3 PTPRU PTPN23 SETD1B PPP2R1B ILK MFN1 FGFR4 LGR5 EDNRA LONRF2 PRRX2 DLG5 FAS PROM1 ACTG2 CDC25C E2F1 RASSF7 WWTR1 ETNK1 RAD23A ZNF219 WTIP RHEB SMURF2 SLC2A8 PRKAA2 NR1H2 SMC3 S100A16 PPM1L SLC25A16 ARRDC4 PALS1 FBXW7 TRIP12 MPDZ PAWR RAC1 KDR PTPN11 PIK3CB RND3 HLTF EPHB4 FHIT AGO1 COL5A2 SETD7 HSPH1 NYNRIN IQGAP1 PIN1 ACVR2B PRICKLE1 CHRD NUDT5 GATA6 ECD TSPAN9 ATP6V1B2 COL4A2 MAP3K1 DDX17 MAPRE1 STUB1 SOX17 GNA11 RDX MCAT OXSR1 SCAMP3 PPM1F OLFM4 UBQLN1 MAP2K3 FMN2 SMAD5 FAM114A1 CDK16 TOM1 CRIP1 YWHAH PPP1CA STARD13 HSPG2 TJP1 FZD6 UBE2A AASDH DMD SMAD4 SSNA1 CDK7 TBX2 DHX37 STK25 MGMT PPM1K PRPF40A CDKN1B RBM12 MEIS2 FZD1 NOTCH3 HSPA13 SOX4 HNRNPU RACGAP1 CALM1 FAT4 PIAS4 PLEC KIF16B TBX3 HSP90AA1 SLTM VCP SHANK2 SRF PDCD4 ACVR1 KRAS REM1 LRP6 TCF7L1 BOLA2B MKI67 PSMC5 MAP4K4 RAB9A ACTL6A MARK3 FOXQ1 CDK19 ARHGEF10 CAV2 MX1 GAS6 SMAD6 NRAS MRTFA DAB2IP MZF1 SHROOM2 PTPN13 CDIP1 UACA RAF1 ETV4 UCHL3 VASN ATAD2B STC2 CTNNB1 KPNA3 GLI1 HSPB1 TP53 SNTB2 PABPC4L CDKN3 UBA2 SLC7A2 SNCA PMAIP1 SMARCA2 BGLAP AR PSPH SCRIB LRIG3 UBLCP1 CPSF4 CNOT1 ENG MAP3K7 BMPR1A PLCB4 SETD2 CASP7 MAPK1 DNAJB1 PACSIN3 JAG1 FASN ASS1 DICER1 KPNB1 FERMT2 PPP6R3 ATG2A ANKRD27 ATM ZFAND4 GABARAP LOX SMG1 RAC2 SNAI2 USP14 BCAT1 SOD1 KDM4A ZNF217 RBFOX2 FGFR1 SYDE1 MYO1C AOPEP NUAK1 PLK2 BCL9L GSK3B FMNL1 PKM UBR2 CDC42 RAN HSPA14 LAPTM4B ASAP2 ISCA1 TEAD1 CUL5 IL17RD SETD1A PAICS G3BP2 HACE1 KPNA1 EPHB3 RSPH1 EWSR1 TNFRSF1A RAC3 CLDN4 WT1 WWC2 FBXL5 TBK1 EFNB2 CPQ PDZK1 TXNIP DDX3X TSPAN4 DLL1 RASSF2 CDC6 SFRP1 CDK8 MAP4K3 RHOC CAMTA1 LIMCH1 HAGH SAV1 CDC42EP5 LIN7A KCNS3 UBE2E1 PODXL STAT1 SOX9 AHCYL1 SLC2A6 ZNF703 ITGA2 MOB2 PRIM1 BIRC6 PTPRM NAALADL1 TTF1 FOXO3 E2F5 HECTD3 KRT18 RRM1 NACC1 COL6A1 GDPD5 TRIB2 CCNC APIP NSD2 EGR1 UBE4B UBD TP53BP2 PRKD1 CDKN2A CRB3 L3MBTL4 ICE2 PCYT2 ATAD2 SNCAIP ZNF239 DNM1L JAK1 THUMPD1 KLC2 HSPA12A SGTA ZNF408 EIF2AK3 UBE2D1 PGK1 PPP2R2A DOP1B EPN3 TAX1BP1 ATRX NTN4 ATG2B ITPKB SDHB BOK MCMBP MYH10 H2AX ADAMTS15 DCHS1 FBN3 PAFAH1B1 COPB2 AKT3 CTR9 SOD3 SHROOM1 CTNNA1 MED1 LAMA5 MOB1B OGT AMPH RPS6KB1 SIK1 RBPJ CAP2 CHEK1 NFKB1 SIRAL1 HDAC1 RANBP2 SKI CNN3 UBC NEDD4 KIT DAAM1 RPTOR RABGEF1 STK32C RELA FOXA2 FZD2 CSK MAPK13 DUSP23 OPA1 LY6E TMEM123 ISCA2 RRAS2 TEAD3 KRT8 ETS1 KDM6A VPS25 TADA3 SUMO1 PARVA LZTS2 LIN7C MIA3 MINK1 PTP4A3 POSTN BMI1 RAB4A RAB11A STRA6 SMARCB1 TMEM47 GAK PDZD2 CCNQ UBL4A SNX33 RAI14 CDK1 NR1H3 GRAP E2F3 KPNA2 ERRFI1 FLNA LOC102724197 UBFD1 DDAH1 PAK4 HELLS ASCL2 NHERF2 WBP2 NNMT RIPK2 PPARG CREB1 APC WIPF1 DNM1 SEC23A DCBLD2 FAF2 CFLAR ISG15 SPOP SRPX2 RBM7 DDR2 HRAS REL GPX3 NACA TAOK3 ADAM10 PPP1R3C YWHAZ ANXA5 CHEK2 RAB3IL1 WLS WBP4 GIT1 CCNB1 TCN2 RAD54L KRT7 CCDC6 SLC2A10 UBE2D3 RNASEL CSRP1 FRMD6 DIAPH3 WWP1 BOLA2 RBPMS2 TNK2 MAP4K5 PPIC PPP1CB TNFRSF12A BIRC2 TAOK1 PTEN CTNND1 GPC1 SRPK2 SNAI1 RARG USP25 PPP1R12A RPS6KB2 GPC6 COL14A1 PTPN3 FBN1 BTG2 PCDH7 CCND1 UBE4A VGLL3 ANKHD1 BCAR1 TLR4 SEMA3F CFAP300 MAP1LC3A VPS4B SMAD1 RPAP1 TCEAL9 GPX8 ZC3H8 GSK3A PPP2R1A SMARCE1 CCN1 USP10 CTSD DMWD WNT5B ARHGAP12 FLNC ARRDC3 PKDCC ARID2 UBQLN2 SPNS2 CCNA2 KLF4 USP28 UBE2O KDM1A PRRG1 IL6 USP7 SLC2A1 PPP2CA ANLN PTPRA KMT2B CD151 CSRNP1 KIF1C CDC34 PPM1A CSRP2 XPA LMNA MEF2C AXIN1 LMNB1 KPNA5 WBP1 CDH3 PLOD2 PRDX6 ITGA6 VIM TGFB1 PTPN6 SNX7 ALDH1A1 MED28 GJA1 CDR2L CASP3 SNTB1 CCND3 RYK PRRG2 ARHGEF10L TRAF6 GPX1 MTPN KLF2 TCERG1 CCNG1 PKP3 AKT1 TOM1L2 SIK2 EPCAM E2F7 MBIP PAPOLA IRS2 PML PALLD STK11 GLIS3 SLC44A3 PDLIM7 TATDN1 JUP UBXN7 YWHAG YES1 MITF RANBP3 PRICKLE2 DVL1 MOAP1 UBE2T EPS8 DDX5 BPTF RICTOR PRKD3 MON2 CCND2 E4F1 DENND2B SORD ADD3 DOCK7 ARHGAP18 MAPK3 UBL7 AGR2 LUM IGF2 SEPTIN5 CAT FBN2 PFN2 CSNK1D SYVN1 ACTA2 TFRC L3MBTL3 SEC23B EFEMP1 POLR2B SEPTIN10 LIN7B MAPK7 ITPKC HMMR STK38L PRDX1 TNS2 NOLC1 LTBP1 MEIS1 UBOX5 CHD7 DVL2 LLGL2 NUBP2 GNG12 TSNAX CMSS1 CDC14A TGFBR1 LARP4 KPNA4 DIS3 CBFB PNISR LCK PTHLH PLCB3 RNF139 TAF13 YWHAB ZC3H3 FEM1B RAD23B ARFIP1 PGR SRPK3 EPHA2 RSL1D1 E2F6 TXN CAVIN2 SMO USP48 PARD3 PTPDC1 EBF4 ANKRD45 CCNT1 HSPA8 RUFY3 NCKAP1 ANO1 SMARCC1 PRKCI CDK6 HIPK1 SPHK1 MOB1A IGFBP4 ABCB1 BBC3 GSPT2 CRIM1 PRKD2 RUNX3 YWHAQ CCNA1 SERPINB1 IRS1 DAXX CDH2 CYYR1 ARHGEF16 SPRYD3 GLRX SHPRH KRR1 ME1 ZYX MYOF DVL3 SIRT1 PHTF2 FMNL2 PPP1R13L PTPA HIP1R LAMC1 PDHX SERPINA5 NACAD PIAS1 LPAR2 PGGT1B ASCL1 ITGA3 HES1 ACY1 PLS3 DENND1A PTCH1 HSPA5 MAPK9 EPS8L1 HMCN1 SFN CDKN1A PLK1 RB1

Column: Table_10.xlsx-829-node2; Table_6.xlsx-829-node2; Table_1.xlsx-829-node2; Table_5.xlsx-829-node2
Caption: Click here for additional data file
Genes (15): TESK1 POLR2A MAL2 IKBKG UBXN8 CD24 YAP1 TWIST2 SYNRG CTDP1 PCGF2 E2F8 VPS29 MARK1 DCAF7
